Source: Rummagene, which extracts columns of genes from supplementary tables. Genes are given as human symbols even where the study used another organism, and not in the table's order.

Genes (73): CCN1, CDKN1C, KRTAP2-3, ABHD5, CASQ1, RRAGD, SLC30A6, MATN2, MEX3B, SSX2, CORO2A, FZD2, SERPINE1, MAFB, GLI2, GM2A, PCDH1, CHCHD3, DKK1, KRR1, FOXC2, GXYLT1, MAPK4, CCNA1, RNF138, PRMT6, IL17RD, CEND1, SLC4A8, FAM217B, SSX2B, RAB3D, ANKRD1, KCNJ10, C5orf47, PPARGC1A, PLEKHS1, MEST, U2AF1, CHST1, TPM4, NGFR, NPPC, CELF2, TRUB1, CXCL8, ZNF404, HR, HABP4, COL13A1, APBB2, GNB3, NHS, BOLA2B, CYRIB, CNN3, ISM1, CXCL1, FOS, FBXO28, DSG2, ZFP69B, LRRC15, KCNJ2, TDG, NUAK1, NR4A3, DMRT2, TRPM1, ZDHHC20, RBPMS2, NKAIN4, PNMA2
Column: 41419_2025_7828_MOESM3_ESM.xlsx-Sheet1-Table_S1_Differentially-expressed_genes_in_response_to_LINC00622_depletion_in_SK-MEL-28_cells

Genes (12): LOC102724560, ABHD5, FBXO2, RRAGD, TPM4, CCNA1, SCARA5, LOC102724594, RGS16, CORT, KRTAP2-3, KRR1
Column: 41419_2025_7828_MOESM5_ESM.xlsx-Reactome-Unnamed_6

Genes (6): ZDHHC20, SORBS2, DHFR, ABHD5, CORT, ENPP5
Column: 41419_2025_7828_MOESM5_ESM.xlsx-GO-Molecular_Function-geneNames

Genes (13): SCARA5, RRAGD, SORBS2, ZDHHC20, CCNA1, ABHD5, SERF1B, PAEP, CORT, FOXO6, DHFR, FBXO2, TPM4
Column: 41419_2025_7828_MOESM5_ESM.xlsx-GO-Biological_Process-geneNames

Paper: PMC12255717
